Paper: PMC11685939
Gene lists read by software from the paper's tables and supplementary files (Rummagene). Names were converted to human gene symbols, whatever the organism studied; row order is not kept.

Column: 41467_2024_55231_MOESM1_ESM.pdf-43-Unnamed_0
Genes (15): ADA ASPNAT BRCA1 CAB39 CHMP2A CTCF D2HGDH FANCD2 GPX4 L2HGDH NDUFS8 SLC2A14 STAT3 TPX2 VPS28

Column: 41467_2024_55231_MOESM1_ESM.pdf-48-Adverse-risk_AML_patients
Genes (8): CD14 CD209 CD4 CD40 CD44 F3 ITGA5 PECAM1

Column: 41467_2024_55231_MOESM4_ESM.xlsx-Figure_4-Unnamed_45
Genes (20): CD14 CD19 CD209 CD24 CD4 CD40 CD44 CD63 CD69 CD81 CD86 CD9 F3 GP9 ITGB1 NCAM1 PECAM1 PTPRC ROR1 SELP
